Gene lists read by software from the paper's tables and supplementary files (Rummagene). Names were converted to human gene symbols, whatever the organism studied; row order is not kept.

Genes (29): ATF2, PTEN, EGFR, CREB1, FOXO3, PDK1, FOS, GRB2, XYLT2, ELK1, FGFR3, GADD45A, MAPK8, PRRT2, SIK1, ATM, MDM2, PPP2CA, DUSP1, ZHX2, JUN, FRS2, MYC, AKT1, TCEAL1, MAP3K4, GAB1, BCL2, MAX
Column: 12918_2018_576_MOESM2_ESM.xlsx-Original_update_rules-Original_update_rules_for_the_MAPK_network_in_28; 12918_2018_576_MOESM2_ESM.xlsx-Simplification1-Unnamed_1; 12918_2018_576_MOESM2_ESM.xlsx-Simplification2-Unnamed_1; 12918_2018_576_MOESM2_ESM.xlsx-Simplified_update_rules-Unnamed_4; 12918_2018_576_MOESM2_ESM.xlsx-Attractors-Unnamed_3
Caption: two biological network models. The first one is the mitogen-activated protein kinase (MAPK) model [**2**]  The update rules of the MAPK network model, its simplified update rules and attractors of the model. (XLSX 27 kb)

Paper: PMC5887232
